Source: Rummagene, which extracts columns of genes from supplementary tables. Genes are given as human symbols even where the study used another organism, and not in the table's order.

Genes (32): FLRT2 IST1 FLRT3 MACF1 USP9X SEMA3C CX3CL1 SPP1 CHL1 NTN1 MYCBP2 PLXND1 GDNF NGFR ACTB CXCR4 BMPR2 NTRK1 NGF DYM SEMA3A PLXNA4 VEGFA KIF5B CXCL12 SEMA6A RET GAPDH CX3CR1 PRICKLE1 ITGB1 DSCAML1
Column: ADVS-11-2405092-s001.docx-3-Table_S4_Primers_and_probes_used_in_the_experiments

Paper: PMC11653710
